Gene lists read by software from the paper's tables and supplementary files (Rummagene). Names were converted to human gene symbols, whatever the organism studied; row order is not kept.

Genes (8): ATP5PF F10 F11 F3 F5 F7 F8 F9
Column: v1.xml-Table_A1-Functions

Genes (7): ATP5PF F2 F3 F5 F7 F8 F9
Column: v1.xml-Table_A9-Functions

Genes (7): ATP5PF F10 F3 F5 F7 F8 F9
Column: v1.xml-Table_A13-Functions

Genes (8): ATP5PF F10 F2 F3 F5 F7 F8 F9
Column: v1.xml-Table_A16-Functions

Genes (9): ATP5PF F10 F11 F12 F3 F5 F7 F8 F9
Column: v1.xml-Table_A18-Functions

Genes (10): ATP5PF F10 F11 F12 F2 F3 F5 F7 F8 F9
Column: v1.xml-Table_A22-Functions; v1.xml-Table_A23-Functions

Genes (7): F10 F11 F12 F3 F5 F7 F8
Column: v1.xml-Table_3-Type

Paper: PMC13702351
